Source: Rummagene, which extracts columns of genes from supplementary tables. Genes are given as human symbols even where the study used another organism, and not in the table's order.

Genes (8): IL1B IL4 IL6 NLRP3 NOD2 STAT3 TLR2 TLR4
Column: marinedrugs-22-00410.nxml-Table_1-Gene

Paper: PMC11432983
